Source: Rummagene, which extracts columns of genes from supplementary tables. Genes are given as human symbols even where the study used another organism, and not in the table's order.

Genes (684): DKC1, TPD52L2, TJP1, WNK3, STX7, PRRC2C, TMEM51, LIN54, DCP1B, DPM1, NES, PYGO2, TMCC1, SPATS2L, CCNT2, ADGRL2, MED14, MAPK14, SVIL, SHROOM2, YTHDC2, SCARF2, SAP30BP, TNK2, UTP3, EPN1, CDK18, MACF1, PITPNC1, PHC1, VIM, CBARP, ASPM, MED24, WNK1, PRPSAP1, BLTP3A, PTPN11, CHLSN, FXR1, ACLY, EPS15, TICRR, CHD7, PDCD2L, EMSY, CERT1, RANBP1, MSANTD2, BCL7C, CDCA2, GAPVD1, PXN, CDC42BPA, TTF1, GIGYF2, CARHSP1, USP20, AGPS, RALGPS2, TGS1, SH2D5, NCOR1, RHBDF1, ZBTB10, IMPDH2, TRIM28, MEF2D, CKAP2L, SUGP1, ATN1, HNRNPU, NUP153, DPPA4, DNAAF2, EP400, DZIP3, SELENOS, PPP2R5D, RAPH1, MYO9B, TRIP10, CEP97, HECTD1, SEC16A, DMXL2, NUCB1, PPP4R3A, ZC3H18, ANKRD11, IGF2BP1, RPS6, PLXDC2, SCRIB, ANKS1A, GPATCH2, NUP214, EIF3A, KIAA1671, RBBP6, MAP1B, CDC6, DPYSL3, RPRD2, LIG1, TCOF1, RBBP5, KRI1, BAG4, NTHL1, ZNF286A, MIA2, SAMD4B, ZC3H13, WAC, NDRG2, BYSL, PAPOLG, MYH10, ASPSCR1, GTF3C1, SPECC1L, CCDC88C, CWC22, NDRG3, EIF4EBP1, SUV39H2, MAPKAPK2, RETREG3, FOXO4, NEDD4L, IFT54, PI4K2A, DDX46, TOR1AIP1, CENPE, SYNRG, RPLP1, SEC62, STIM2, YEATS2, POLA2, POLR2A, GSE1, PDXDC1, CHEK1, SSBP3, PWWP2A, DPF2, PHF14, GPHN, CTNNB1, RAB34, ALPK3, PTPN14, FOXK2, ADNP, MARK3, EIF2A, TRAK1, LATS1, ZNF335, DCBLD1, ZCCHC8, YY1AP1, WWC3, LMNB2, PPFIA1, SLC45A4, MAP4K5, TCP11L1, UPF3B, TBC1D16, SYMPK, CEP170, ALMS1, SRSF6, PSRC1, PALM3, DOT1L, NAA30, MSL3, SNTB1, DDHD1, HJURP, BAZ2A, PRDM14, SPHK2, MAGI1, CBFA2T2, FIP1L1, ROCK2, NCAPD2, UPF1, RTKN, STAG2, SLC9A1, MCM6, DPYSL2, RAF1, MYBBP1A, BCL9, DEPDC1B, ZNF638, TBC1D1, PSMD11, AKAP12, REM2, NPM1, HAT1, SLC35H1, TRIM25, SALL2, TSC2, CGNL1, SORBS1, RIC1, MAP1S, EIF4ENIF1, NCBP2, CCDC6, DSG2, HDAC4, ERBIN, KNL1, CPSF7, PKP4, UBE4B, RLF, RFC1, ARHGAP5, ASMTL, LPIN2, ARVCF, FBXL19, GATAD2B, PROSER2, FLNA, LASP1, MAPK1IP1L, NSD2, H1-3, NCAPG, DOP1B, NIPBL, RBM5, TMX1, RPLP2, PHF6, RNF34, PTPN13, OTUD4, SLC4A2, ESS2, RRP12, SIPA1, EHBP1, ATG9A, SPEN, RCOR2, AMMECR1L, CCM2, RUNDC1, POGZ, INO80E, DNMT3A, FNDC3B, SH3KBP1, FASN, SP110, ARHGAP35, TAF7, MKNK2, CBX5, TOMM22, PSMD1, NEK9, FARSA, OBSL1, FOXK1, USP42, PYCR2, MAP4K3, RPS6KB1, UBE2E3, SV2A, GBF1, MCM2, COPRS, RPTOR, ARHGEF2, DCAF1, MTCL1, TJP2, CLASP2, TRAFD1, HSP90AA1, PARD3, RBM15B, CECR2, CDC20, PELP1, ZMYND8, CDC42EP3, MAP3K2, BCL9L, MLF1, NUMB, SETD5, NAP1L4, RIMS2, TRRAP, HSPB1, PIP4P2, MIER3, ATAD5, ANAPC1, BRSK1, SSH1, NPM3, CTPS1, STK4, HNRNPC, VCL, SEMA6D, PLEKHA5, MAST2, TRPM7, DNTTIP2, ADAR, BRD2, SURF2, SRRT, MPDZ, NOP14, EPHA1, AKAP13, DENND1A, GRHL2, CTNNA2, ACSS2, CRMP1, PSMA5, PLCH1, BSG, NHSL2, SUGT1, SNRNP70, STK11, MED13, NHSL3, BCLAF1, CARMIL1, EPB41L5, EIF1, SLX4, BAHD1, SH3PXD2A, MYCBP2, CGN, SH3GL1, YJU2B, DAXX, PRR36, MSH6, ARHGAP39, LARP1, RTN3, EDC4, MIB2, TBC1D10B, ARHGEF5, PA2G4, UBXN7, UCK1, CALD1, CHD4, PLEC, ANKRD17, SSRP1, PLCG1, ZNF318, BRCA1, DAB2IP, PPP1R13B, TFG, UBN2, EIF5, KIF1A, GOLGA4, IWS1, EGFR, ENAH, DMWD, TSC1, PSME4, CTDP1, SACK1D, MTFR1L, LARP6, PHF3, IRS1, NDE1, ATRIP, PML, DOCK7, GYG2, CXADR, BLTP1, SCAF1, MAGED4, ZC3H3, NCOR2, LEMD3, CCDC86, DMXL1, ARHGEF11, FRA10AC1, PAWR, CAMSAP3, NEK3, TRIM56, USP6NL, NCOA3, TNIK, PHRF1, MAPK1, SRRM2, CDR2L, DHX57, RBM26, RNF2, AKT1S1, EIF4EBP2, SPTBN1, SIK3, TFPT, FNBP4, KLF3, GGT7, GJA1, TRIM24, RBM34, PCBP1, SMG6, RPS20, SUDS3, PIK3C2A, RANBP2, CLASP1, ARHGAP1, PPHLN1, PKP2, SF3A1, METTL14, FTSJ3, NF1, WDR3, REEP4, ZRANB2, STK10, PARD3B, GSPT1, SEC22B, MAPK3, UBAP2L, MDC1, NUP98, USP9X, FRYL, CRTC2, BASP1, ANKRD27, TBC1D22A, LSR, SRSF10, RFX7, BCR, WDR37, DST, RIF1, DBNL, TPR, SALL4, GTF3C4, CDC5L, SRRM1, SEMA6A, LSM14A, RHBDF2, LMO7, BTF3, MCRIP2, TOP1, MDN1, RIPOR2, TMEM200A, TP53BP1, TNIP1, MICAL3, METTL3, LMNB1, WDR44, UBXN2B, ZDHHC5, MAP3K1, SIK2, PCNP, KDM2B, NUCKS1, ZMYM2, PARG, ZNF532, CEP131, TOP2A, NUP35, HERC1, ZZZ3, RSF1, TSC22D2, HAUS6, TMPO, RBM14, PPP1R3D, RALGAPB, SEMA4B, SPAG9, ULK1, EIF4A3, FNTB, BRSK2, DDX54, HMGXB4, PLEKHO1, PHLDB1, SON, HP1BP3, NELFE, PDE5A, PGAM1, SMARCA1, SRBD1, ZRSR2, SMARCA4, THRAP3, ANKLE2, USP32, RNF4, NKTR, PLEKHG3, FKBP4, PSIP1, SACK1H, MAF1, SOWAHC, RRP1B, ALKBH5, MIS18BP1, EIF4B, RIOK2, CAMSAP2, ERCC6L, CHAMP1, SAFB, DNMT3B, CTNND1, TLE3, SMARCAL1, AHCTF1, SLC7A6OS, FAM117A, CARMIL2, BOD1L1, SCAF4, EEF2, PCM1, R3HCC1, PGRMC1, IRF2BPL, ZC3H11A, SNX2, EIF2S2, CNKSR2, KLC1, DDX3X, RELCH, KANSL1, NUP93, HASPIN, IGF2R, MED1, PLEKHF2, ZZEF1, LUZP1, CTNND2, CLK1, CCDC88A, ZFC3H1, RASAL2, LARP4B, JPT1, RECQL4, HPS5, FAM76B, INPP5F, ATRX, CNOT12, BAIAP2L1, TAF3, LAD1, ZSCAN29, PBRM1, EIF5B, MEGF10, KIF4A, AGAP1, SH2D4A, ORAI1, CTNNA1, WDR20, IRS2, RBBP8, CLSPN, CTTN, PLPP3, CCAR2, AFDN, USP5, CLIP1, SLC20A2, ZNF687, SIPA1L1, CPOX, MAP7D1, PPP1R12A, RB1, POU5F1, KIF26A, XRCC6, TCF12, PSMD4, EPS15L1, AGAP3, FGD6, GAB2, HDGFL2, SERBP1, STRN, IGF2BP2, PLEKHM1, ACACA, DOCK2, BCOR, THOC2, PAK1, ABLIM1, PCDH1, TFIP11, USP19, RANBP3, CD2AP, NMT2, WIZ, ZNF362, PRRC2A, MKI67, PNN, PABIR1, BRD4, SETD2, DBN1, FAM110B, KDM1A, STIL, INCENP, JMJD1C, HNRNPA1, FOXO1, PTPN2, SETX, ENTREP1, JARID2, NOSIP, MARK2
Column: 41556_2025_1767_MOESM3_ESM.xlsx-Table5-T_Gene_names

Genes (1023): IL20RA, FOXL1, ESX1, GCM2, RGS6, CDK6, RBP4, APC2, DDX31, PCDH15, GPC6, ZACN, RELN, LHX2, ARPP21, GALR2, UNCX, PRDM8, FOXC1, MAPRE2, SLC30A3, RNF43, PAX5, INHBB, ERCC6L2, NELL1, YAF2, ZNG1E, CD38, NKX3-2, KREMEN1, NTF3, ISLR2, TSLP, ITPKA, FAM163A, WNT5A, DLX5, SCIN, DNAJC22, SKAP2, TP73, KAZALD1, SPAG6, VSTM2A, HOXD12, RGS12, HIC1, GLRA1, BEAN1, ABCC9, NKAIN2, SORCS3, CRYBA2, SIM1, TSHZ1, TPH1, GATA5, SLC24A4, SLC18A3, ZIC5, COCH, PRDM13, HOXB3, EML5, GUCY1A1, ADARB1, ENPEP, ST6GAL2, C1QL4, RYR2, PAX8, VWC2, PIK3R3, NKX6-1, DUOXA1, DRGX, OAF, DBX1, DSC3, ARHGAP36, KCNG3, SLC18A2, TCF24, RPL7, SLC1A2, PRAC2, AK8, HOXD1, THSD7A, ADRA1A, FAM181B, CDX2, DEUP1, GABRA4, NFIL3, FAM110D, COMP, FOXI3, MT1E, FOXD2, EPB41L4A, NAT16, HEY2, FOXE3, DIO3, SLC7A2, ACVR1C, VAX1, POMC, PAX9, ROBO1, AVPR1A, CYP26C1, BARHL1, NFATC2, C19orf25, ATXN1, ALX1, TRIM67, SP5, WLS, NBEA, CYP27C1, RORA, FOXQ1, TBX1, COL19A1, HELT, CNTFR, GP1BB, PAX1, WASHC1, SAMD5, ZEB1, HRK, TFAP2C, MSC, WDR41, FOXB1, TMEM154, ZSWIM6, ANXA2R, ACADL, NWD2, NKX2-2, SHOX2, MARK4, RFLNA, NEFL, MT1M, BMP7, C1orf53, PITX1, GRIA2, MINAR1, CDH6, DGKI, ADGRB3, BARX1, BTNL9, RSPO1, COL15A1, LAMP5, DMRT2, LHFPL6, DIPK1C, CTDSP1, IL15RA, ZFYVE28, CYP26A1, HOXA2, KLF5, VIPR2, TMOD1, OLIG2, RFX4, MDGA1, ATOH1, CAMK2D, EXOC6, KCNK13, NPY2R, ADRB1, OSBPL3, ONECUT2, ADGRB1, CMSS1, MYO3A, NFIA, SOX14, PPP2R5C, CPLX4, HOXD4, MCTP2, PTPN3, HOXA6, MT1X, LRP1B, MGARP, RSRC1, HMX2, CDC20B, CAB39L, OTX1, CNPY1, WNT1, SLFN11, TBX5, MSX1, CXCL16, ANO3, PDGFRA, SP8, GATA3, ZCCHC2, TAL1, MCOLN2, METAP1D, ASCL4, EPAS1, SIX3, KCNA4, TGFA, CALCB, GP5, VIM, TSPAN8, OLIG1, NEUROG2, HOXD11, NR2F1, ARHGEF38, RGS10, TCF21, HOXB1, SEMA6D, POU3F3, ARID5B, RAB6C, BAHCC1, PAX7, MLLT3, TTC6, GFI1, INSM2, ULBP2, OSR1, NEUROG1, PRKCE, SLC1A4, NKX6-2, IRX2, ELOVL2, EGR4, BCL2L11, SLC9A2, KLF2, NEUROD1, DMRT3, HIP1R, MAPKAPK2, TMEM88, CRTAC1, WNT3A, MYF6, CSMD1, KLHDC1, PCDH10, MAFA, SRD5A2, GABRA6, SKOR1, C11orf58, SHE, ONECUT3, HOXA3, CPVL, GBF1, LVRN, SYCP2L, GJB2, LOX, DLX3, FOXF1, PTPRN2, EFNA3, SNRNP200, C1orf232, CBLN1, HLX, MYOD1, LHX3, ARHGAP20, LAMA3, HMX3, HOXB4, NTNG2, SMCHD1, KLF4, TBR1, MNX1, EGR2, OTP, SATB2, ADAMTS9, ALDH1A3, POU4F3, BARX2, ZBTB10, NFIX, NPY, ZNF503, LMO1, KIT, NETO2, NAV3, KLHL29, CBX8, CLYBL, FGF3, ARB2A, CPT1A, SLITRK5, NPAS3, CYP27A1, EPM2A, ISM1, FRG2C, HOXC8, DHH, PAH, DPF3, BATF3, PPP1R13B, SPX, FEV, NXPH2, S1PR1, HOATZ, FOXN4, MCOLN3, SCD5, GRP, RCSD1, FEZF1, ISL2, PTCH1, TRIM7, RASEF, SLC6A5, LOC124902392, POU4F1, TAC1, NPAS2, TBX4, EFNA1, LHX6, COL2A1, NKX3-1, SMIM43, CALHM6, GATA6, TFAP2A, GABRB1, PRRX1, SVEP1, LHX8, MLNR, TLX3, PROX1, SCML1, LRATD1, DUOX2, SKOR2, GDF6, OPA3, ELMOD1, BRINP3, PITX2, MN1, PRKG2, CD70, HEY1, SOWAHB, ZNF703, NPR3, MAB21L1, URAD, PDX1, LHX9, SOX21, RXRG, ATP8B1, DLL4, FAM53A, FOXA1, LMO2, MT1A, TMEM233, KDM6B, PAX2, FOXP2, TRPA1, CTXND1, HOXA5, GPR4, OSR2, CRYL1, NR2F2, CFAP65, CTNND2, SGMS2, NPTX1, CLEC14A, SOBP, ADRB3, UCP1, NID2, CACNB4, RNF228, ITGA4, NKX2-1, TRIM2, PRAC1, ERICH5, NEUROD6, ARHGEF7, LTK, UPP2, NKX2-3, WNT10A, PAK5, SLFN12L, IL12RB2, FMN2, PAX3, CYP7B1, PCDH17, STX11, BHLHE41, HAND1, SPHKAP, BMI1, ONECUT1, COLEC12, ALDH1A2, ULBP1, CA8, NCR3LG1, ARHGAP10, HOXD8, RAD21L1, FIGLA, VPS37B, CLVS2, SMIM32, IMPDH1, HOXA13, DOCK4, PROK2, FZD1, HSF4, FZD10, MAP3K5, CCDC170, B3GNT5, SV2C, P3R3URF-PIK3R3, LRFN5, LIFR, FOXD4L3, MTSS1, CH25H, IRX5, KCNJ5, CFAP61, TBX18, EFEMP1, LEPR, HOXC4, NDUFC1, GSX1, FAM241A, DKK2, HOXA10, HOXC5, SLITRK1, GSX2, TSPEAR, TSPAN5, HLF, PPARG, SLC32A1, MATCAP2, GMDS, DUOXA2, EFHD1, ESAM, C10orf67, HOXC10, RASSF10, EGFLAM, NR4A2, NKX1-1, HPSE2, PMP22, LOC127898563, BHLHE23, GABRG3, PALM2AKAP2, SLC25A13, SPON1, NAA38, VSX2, SLC6A20, ZNG1A, TUB, IKZF1, WNT7B, GPR55, ALX4, LECT2, SHISA8, NXPH4, CBX4, ISL1, RNF220, DIRAS3, FBXL8, ID2, ANKRD1, SLIT2, TMEM163, NR4A3, CITED1, HOXC11, KCTD16, STXBP6, ZNF664, ROR2, EPB41L3, SLC17A6, MT2A, MXI1, GDF7, NHLH2, EYA2, HOXB8, EMILIN2, INS-IGF2, CALCA, ATP11B, NTN4, NEUROD2, PPP1R14C, ZFPM1, IRF4, GTSF1, MYB, EBF3, ABCB5, MYO10, ABR, PM20D2, SOAT1, LSAMP, NPL, FLRT2, CALCR, WNT11, BTG2, PDE8A, EFNA4-EFNA3, ST8SIA4, GSC, SCOC, CCDC92, TMEM62, PYGO1, FGF10, TTC3, CD1D, AKAIN1, FAM237B, HOXD9, IRX1, GPR85, SP6, LGR5, NPBWR1, FGF9, ZIC1, PTHLH, DLX2, PRMT8, EOMES, LOC124903317, CERKL, SCAPER, GDNF, FOXD4, FOXD4L1, GRK5, GRM8, AP3B1, SLC40A1, BACH2, FOXD4L4, SLC22A3, CDH7, SFMBT2, HOXB7, TNFRSF19, FILIP1L, FOXL2NB, PTGDR, SIX1, RFX2, LGI3, PDE3B, TBCA, EN2, REV3L, SEPTIN5, C14orf39, OSTM1, ASCL1, EMX2, FEZF2, HTR2C, MAB21L2, SNCAIP, EPS8, LMBRD1, KCNJ8, HOXC9, PRDM12, PGR, SOWAHA, SCUBE3, STOX2, TLX1, HOXB13, KCNK10, CYP26B1, ACOXL, KCNH3, NPAS1, GPR137C, TBX20, KCNA1, DQX1, GFRA1, COL25A1, C10orf53, MESP1, EVX2, XRN2, ZIC4, PLCB4, GABRA2, NOTO, RGS17, VAX2, NOL4, PARM1, FOXB2, ARHGAP21, EPHB3, BMP6, NKX2-8, DUSP4, GNAS, LRRC3B, LBX1, TRIM36, SLITRK3, ERBB4, GJA3, TLL1, RIPK4, FLI1, B4GALNT2, SOCS2, DPYSL5, PFKFB3, ICAM5, CHODL, BARHL2, COL12A1, FERD3L, BHLHE22, TMC2, KCNJ6, RTN4RL1, VSX1, ELAVL2, CBR3, SIX6, CXCL14, GAS1, INPP5A, VGLL2, PURA, LBX2, RBP7, CRYBG1, BMP4, EN1, RBM24, CPM, RASGRF1, FOXE1, GGTA1, CDKN2A, LRRTM1, SBF2, NXPH1, HOXC13, SP9, FOXA2, CDH11, PDZRN4, IGF2, GIPC2, CDX1, DLX6, PRDM6, FOXD4L6, SOX1, KCNA2, RAET1G, HS3ST3B1, IGFBP7, NRN1, NPNT, CDKN2B, SV2B, GJB6, EBF4, HOXA4, HOXD3, SPOCK3, TBX3, SLC38A4, EMX1, BSX, PRTG, NKX1-2, MOS, HOXB9, TTPA, KALRN, TNFRSF11A, RUNX3, SLC9A3, KCNMA1, CREB5, RALYL, INTS12, STK3, NPHS2, HHEX, CDKN2C, MT1G, SHISA3, RUBCNL, CRHBP, NFIC, ANO4, ZNF704, MGAT4A, NALCN, ELOVL7, RGS20, CHN2, IRF8, SLC6A1, ADGRA2, C4orf54, UNC80, TBX2, PCDH19, TFAP2D, FOXF2, DLX1, ST3GAL6, LHX5, LHX4, ZIC2, NKX2-5, FAM89A, OTX2, GPAT3, SLC30A2, TBXT, KIF26B, GPR149, TRH, SHH, NIN, BLOC1S3, TBC1D9, TRPC3, FOXD1, IRX4, DACH2, ALKAL2, GALNT18, GATA2, CEMIP2, LMX1B, ANKH, LRP2, RSPO2, IKZF3, ESR1, SGCE, NR5A1, WT1, C3orf70, MEIS1, GPR101, SUSD5, RUNX1, NR2E1, FOXC2, HOXB5, MEOX2, RBM27-POU4F3, COMMD3, CBX2, IRX6, NBPF20, EPHA5, ZFPM2, FANCC, NGFR, POU3F2, NFATC1, MSX2, PLA2G7, TLX2, ATF3, TMEFF2, GAD1, WNT10B, TRADD, NEUROG3, EGLN1, FGF5, EGR3, ROBO3, PCDH8, MKX, KLF14, BLVRA, PRRT4, SLC26A4, COMMD3-BMI1, PAX6, SIDT1, NR3C2, IHH, ADAMTSL1, DLX4, TMEM132E, CNIH3, HOXD13, FOXL2, ATOH8, ST8SIA5, PHOX2B, HOXA7, URM1, TFAP2B, NKX2-6, HERC5, PLXNA4, INSM1, SCAMP5, GFRA2, RSPO3, LAMB1, FOXG1, ABCB1, ARX, PCSK1, SFRP4, CDO1, PTF1A, ELFN1, BMPR1B, SSTR1, PTGR3, NKX2-4, GPR137B, BMAL1, SPART, PSTPIP2, FBN2, PTH2R, EML6, MCIDAS, ZDHHC1, DCC, GALNT13, UBE2QL1, HHIP, CDH8, GAD2, CYP24A1, BTN1A1, NFIB, CA3, BNC1, ALKAL1, OLIG3, HOXA11, TAFA2, SOX18, SIX2, HS6ST3, MT1F, HOXD10, LONRF2, DMBX1, BTG4, TMEM38B, FOXD3, CHRM2, MIPOL1, EVX1, RDH10, HOXC6, NT5E, SIM2, TBX15, SFTPC, POU4F2, GALR1, MCF2L2, TMEM171, CDH13, TRPC6, ADCYAP1, FGF8, HOXA1, AMER2, PPHLN1, ALX3, HOXB2, LYL1, COXFA4L3, MT1H, EBF2, FREM3, KIAA1328, PKNOX2, LRRC7, ATP6V1C2, HOPX, MLPH, SOX17, HOXB6, STRIP1, SH3GL2, MAFB, ALOX12B, NIM1K, WRAP73, LHFPL3, ZMYND15, FGF13, LOC107986768, POU3F4, ZNF467, IL17D, HSF2, HOXA9, DKK1, GABRB2, HOXC12, CHAT, EYA4, GLIS1, CCNA1, EHBP1, CNR1, DST, FGF17, GBX2, RAX, ST6GALNAC2, ZYG11A, GRIK3, TMEM200B, KCNK2, CCNO, KLHL14, MACROH2A2, PKIB, IRX3, GPR88, C3orf80, TWIST1, EXOC3L2, RUNX2, NDNF, NGEF, RFX6, ZBTB35, RBFOX3, LEF1, PSMD14, DMRTA2, HAND2, WNT2, TFAP2E, C11orf96, TMEM176B, LRRC8C
Column: 41556_2025_1767_MOESM3_ESM.xlsx-Table6-Unnamed_0

Genes (8): ZNF165, SMAD4, CBX2, PCGF2, FOS, STAT3, STAT1, EOMES
Column: 41556_2025_1767_MOESM11_ESM.xlsx-Figure_4d-Up_in_Comp_vs_Pluri

Genes (6): POU5F1, NANOG, BMP4, LHX5, SOX21, SOX2
Column: 41556_2025_1767_MOESM11_ESM.xlsx-Figure_4e-GENE

Genes (6): DUSP6, PAX6, MT2A, LEFTY1, SOX21, LHX5
Column: 41556_2025_1767_MOESM12_ESM.xlsx-ExtDataFig_7a-Unnamed_0

Paper: PMC12527910 (part 5 of 5)
